Paper: PMC7244579 (part 1 of 8)
Source: Rummagene, which extracts columns of genes from supplementary tables. Genes are given as human symbols even where the study used another organism, and not in the table's order.

Column: 41467_2020_16327_MOESM9_ESM.xlsx-Sheet1-Unnamed_1
Caption: ~47,000 splicing variants, with IFNα-induced 343 differentially expressed transcripts (DETs) at 2 h, and 1**6**  Supplementary Data 6
Genes (196): ADAMTS1, ADAR, ANXA2R, APOBEC3F, APOBEC3G, APOL1, APOL2, APOL6, ARHGAP5, ARHGEF28, ARL6IP4, ATP5F1D, B2M, BATF2, BST2, C2CD4A, CASP4, CCDC18, CCDC68, CCDC90B, CD274, CD44, CD46, CDH16, CEBPD, CISH, CMPK2, CNKSR3, CREM, CSF1, CXCL10, CYREN, DDX60, DDX60L, DENND4A, DHX58, DMBT1, DMTF1, DTX3L, EIF2AK2, EIF4G1, ELF3, EPHX1, EPOR, EPSTI1, ETS2, ETV6, ETV7, FAM110C, FAS, FBXO6, FCF1, FCGRT, FERMT2, FGA, FGB, FGG, FKBP9, FRS2, GBP1, GBP3, GCNT3, GIMAP2, GSTK1, HAPLN3, HELZ2, HERC5, HERC6, HLA-C, HLA-E, HMGCS1, ICAM1, IDH3B, IFI35, IFI6, IFIH1, IFIT1, IFIT2, IFIT3, IFIT5, IFITM1, IFNAR2, IKZF4, IL6ST, IRF1, IRF7, IRF9, ISG15, JMJD6, KANSL3, LAMP3, LAP3, LARGE1, LCLAT1, LDHA, LIPH, LONRF1, LRRTM2, LTBR, MAFF, MAK, MAN2B1, MGAM2, MLKL, MTUS1, MX1, MX2, MYD88, NAMPT, NBEAL2, NDUFV1, NFKBIZ, NLRC5, NMI, NMNAT3, NTAQ1, OAS1, OAS3, OASL, OGFR, OSBPL9, PARP10, PARP12, PARP14, PARP9, PLK2, PLSCR1, PMAIP1, PML, PNPT1, POMGNT1, PPM1K, PRELID1, PRICKLE1, PSMA6, PSMB8, PSMB9, PSME2, RASGRP3, RBM43, RFX6, RIGI, RMI2, RNF167, RNF213, RSAD2, RTP4, RUNX1, RWDD1, SAMD9, SAMD9L, SAMHD1, SBNO2, SEC16A, SFI1, SH3YL1, SHFL, SKIC2, SLC25A14, SNRPA, SOCS1, SOCS3, SP110, STAG1, STARD5, STAT1, STAT2, SYNM, TAP1, TAP2, TBC1D30, TCAF2, TDRD7, TEAD4, TENT5A, TMBIM6, TMEM140, TNFRSF1A, TRANK1, TRIM14, TRIM21, TRIM25, TRIM56, TRIM69, UBA3, UBE2L6, USP18, VMP1, WWC1, XAF1, ZC3HAV1, ZCCHC2, ZNF133, ZNF142, ZNF574, ZNFX1

Column: 41467_2020_16327_MOESM9_ESM.xlsx-Sheet1-Unnamed_2
Caption: ~47,000 splicing variants, with IFNα-induced 343 differentially expressed transcripts (DETs) at 2 h, and 1**6**  Supplementary Data 6
Genes (197): ADAMTS1, ADAR, ANXA2R, APOBEC3F, APOBEC3G, APOL1, APOL2, APOL6, ARHGAP5, ARHGEF28, ARL6IP4, ATP5F1D, B2M, BATF2, BST2, C2CD4A, CASP4, CCDC18, CCDC68, CCDC90B, CD274, CD44, CD46, CDH16, CEBPD, CHTF8, CISH, CMPK2, CNKSR3, CREM, CSF1, CXCL10, CYREN, DDX60, DDX60L, DENND4A, DHX58, DMBT1, DMTF1, DTX3L, EIF2AK2, EIF4G1, ELF3, EPHX1, EPOR, EPSTI1, ETS2, ETV6, ETV7, FAM110C, FAS, FBXO6, FCF1, FCGRT, FERMT2, FGA, FGB, FGG, FKBP9, FRS2, GBP1, GBP3, GCNT3, GIMAP2, GSTK1, HAPLN3, HELZ2, HERC5, HERC6, HLA-C, HLA-E, HMGCS1, ICAM1, IDH3B, IFI35, IFI6, IFIH1, IFIT1, IFIT2, IFIT3, IFIT5, IFITM1, IFNAR2, IKZF4, IL6ST, IRF1, IRF7, IRF9, ISG15, JMJD6, KANSL3, LAMP3, LAP3, LARGE1, LCLAT1, LDHA, LIPH, LONRF1, LRRTM2, LTBR, MAFF, MAK, MAN2B1, MLKL, MTUS1, MX1, MX2, MYD88, NAMPT, NBEAL2, NDUFV1, NFKBIZ, NLRC5, NMI, NMNAT3, NTAQ1, OAS1, OAS3, OASL, OGFR, OSBPL9, PARP10, PARP12, PARP14, PARP9, PLK2, PLSCR1, PMAIP1, PML, PNPT1, POMGNT1, PPM1K, PRELID1, PRICKLE1, PSMA6, PSMB8, PSMB9, PSME2, RASGRP3, RBM43, RFX6, RIGI, RMI2, RNF167, RNF213, RSAD2, RTP4, RUNX1, RWDD1, SAMD9, SAMD9L, SAMHD1, SBNO2, SEC16A, SFI1, SH3YL1, SHFL, SKIC2, SLC25A14, SNRPA, SOCS1, SOCS3, SOD2, SP110, STAG1, STARD5, STAT1, STAT2, SYNM, TAP1, TAP2, TBC1D30, TCAF2, TDRD7, TEAD4, TENT5A, TMBIM6, TMEM140, TNFRSF1A, TRANK1, TRIM14, TRIM21, TRIM25, TRIM56, TRIM69, UBA3, UBE2L6, USP18, VMP1, WWC1, XAF1, ZC3HAV1, ZCCHC2, ZNF133, ZNF142, ZNF574, ZNFX1

Column: 41467_2020_16327_MOESM9_ESM.xlsx-Sheet1-Unnamed_10
Caption: ~47,000 splicing variants, with IFNα-induced 343 differentially expressed transcripts (DETs) at 2 h, and 1**6**  Supplementary Data 6
Genes (941): ABCB1, ABCC6, ABI2, ABTB2, ACADVL, ACE2, ACO1, ACP2, ACTB, ADAMTS6, ADAR, ADCY8, ADGRG1, ADPRS, AFF1, AGRN, AGT, AHSA1, AIDA, AK2, AKAP7, AKR1C3, AMDHD2, AMPD2, ANGPTL6, ANK2, ANKFY1, ANKH, ANKHD1, ANKIB1, ANXA2R, ANXA6, AP3B1, AP3M2, AP3S2, APEX1, APLP2, APOBEC3B, APOBEC3C, APOBEC3D, APOBEC3F, APOBEC3G, APOL1, APOL2, APOL3, APOL6, APTX, AREL1, ARHGAP27, ARHGAP31, ARHGDIA, ARID4B, ARL10, ARL17A, ARLN, ARMCX1, ARPC4-TTLL3, ARSJ, ASAP3, ASB1, ASCC3, ATAT1, ATF3, ATG9A, ATP10D, ATP13A3, ATP5F1C, ATP5F1E, ATP5MF, ATP5PB, ATP6V0A1, ATPSCKMT, AUP1, AZI2, B2M, B3GALT1, BATF2, BAZ1A, BBX, BCAP31, BCL2L13, BCO1, BIRC2, BIRC3, BLTP3A, BLZF1, BMPR2, BRI3BP, BST2, BTC, BTF3L4, BTN2A1, BTN3A1, BTN3A2, BTN3A3, BUB1B, C10orf105, C1GALT1C1, C2, C22orf42, C2CD4A, C4A, C4B, C4orf33, C5orf15, C6orf62, CA11, CALM3, CAMKV, CAPN1, CARD10, CARD8, CARMIL1, CASK, CASP4, CASP7, CASP8, CASP9, CAST, CAV2, CCDC125, CCDC183, CCDC24, CCDC69, CCDC9, CD164, CD274, CD2AP, CD44, CD46, CD47, CD68, CD74, CDCP1, CDH1, CDH23, CDH6, CDK10, CDK17, CDKL5, CEACAM1, CEBPD, CEP41, CEP78, CERK, CES2, CFB, CFL1, CFLAR, CHCHD3, CHCHD7, CHMP5, CHORDC1, CHRAC1, CHST11, CIRBP, CITED2, CLCN6, CLDN23, CLIC5, CLIP1, CLIP3, CLN8, CLNS1A, CLTRN, CMC1, CMPK2, CMTM4, CMTR1, CNNM3, CNOT10, CNP, CNPY2, COA8, COG2, COPE, COPS2, CRACDL, CROT, CRYBG1, CSF1, CTH, CTNNBL1, CTRL, CTSO, CTSS, CUL4B, CX3CL1, CXCL1, CXCL10, CXCL11, CXCL16, CXCL2, CXCL3, CXCL6, CXCL8, CXorf38, CYFIP2, CYP2J2, CYREN, DAB2IP, DCLRE1C, DDO, DDX11, DDX19A, DDX39B, DDX60, DDX60L, DECR1, DENND3, DEPTOR, DGKG, DGLUCY, DHX30, DHX36, DHX58, DIDO1, DKK3, DLG1, DLG2, DLL1, DMC1, DNAJA1, DNAJC11, DNPEP, DOCK4, DPY19L2, DPYD, DRAM1, DRAP1, DTX3L, DYNC1H1, DYNLT1, ECE1, ECPAS, EEF1G, EGLN2, EHD4, EIF2A, EIF2AK2, EIF4A1, EIF4G2, EIF6, ELF1, ELF3, ELK4, ELOVL3, EMC4, EMC7, ENDOD1, ENO2, ENTPD6, EPN2, EPS15L1, EPSTI1, ERAP1, ERAP2, ERH, ERLIN2, ERVK3-1, ESD, ETFRF1, ETS2, ETV6, ETV7, EWSR1, EXOC3L1, EXOSC9, EYA3, FAM107B, FAM110C, FAM111A, FAM168B, FAM181B, FAM193A, FAM221A, FAM234A, FAM3B, FARP1, FAS, FBL, FBXO6, FGB, FGG, FITM2, FKBP1A, FMR1, FNDC3A, FRAS1, FUBP1, FUS, FYTTD1, GABRB3, GALM, GANAB, GART, GBP1, GBP2, GBP3, GBP4, GCA, GCNT2, GCNT4, GET1, GGCT, GGPS1, GIMAP2, GLIPR2, GLRX, GLS, GMPR, GNAI2, GNAS, GNB4, GNG4, GNG5, GPBP1, GPD2, GPHRB, GPM6A, GPR180, GPR37, GPS1, GPS2, GRAMD1C, GRAMD2B, GRIK3, GRINA, GSDMD, GSTO1, GTF2B, GTPBP1, GUSB, HAGH, HARS2, HDAC1, HDAC10, HDLBP, HDX, HEG1, HELZ2, HERC5, HERC6, HERPUD1, HEXA, HEXD, HID1, HIRA, HIVEP1, HLA-A, HLA-B, HLA-C, HLA-E, HLA-F, HMGCLL1, HMGCS1, HNF4G, HNRNPA1, HNRNPLL, HPSE, HSH2D, HSP90B1, HSPA5, HSPD1, HTATIP2, HYAL3, IAPP, ID1, ID3, ID4, IFI16, IFI27, IFI30, IFI35, IFI44L, IFI6, IFIH1, IFIT1, IFIT2, IFIT3, IFIT5, IFITM1, IFITM2, IFITM3, IFNAR2, IGDCC4, IGSF9, IKBIP, IL15, IL16, IL18BP, IL22RA1, IL7, IMPA1, INIP, INPP1, INPP4B, INSYN1, IPO4, IRF1, IRF2, IRF3, IRF7, IRF8, IRF9, ISCU, ISG15, ISG20, ITGA1, ITGA3, ITGB1BP1, JADE2, JAG1, JAK2, JPT2, KARS1, KCNA1, KCNA3, KCNC2, KCNT2, KDM6A, KIAA0040, KIAA1217, KIF6, KLF13, KLF16, KLHDC7B, KLHL22, KPNB1, KRR1, KRT18, KRT27, KRT8, LAMP3, LAMTOR5, LAP3, LAPTM4A, LAPTM4B, LARP1B, LDLR, LGALS3BP, LGALS8, LGMN, LHFPL6, LIMA1, LIPA, LMF1, LMO2, LMO4, LNPEP, LONRF2, LRATD1, LRATD2, LRCH2, LRP10, LRRC49, LRRTM2, LRSAM1, LSR, LY6E, LYN, LYPD5, LYSMD2, MAF, MAGT1, MAK, MAML2, MANF, MAP2, MAP2K6, MAP3K3, MAP6, MAPK1, MAPKAP1, MASTL, MAT2B, MATCAP2, MAX, MBD3, MCFD2, MCL1, MDK, ME2, MEF2A, MEST, MET, METTL17, MGAM2, MLKL, MLLT10, MMAA, MNMIP1, MOB3C, MOV10, MPDU1, MPRIP, MRPL17, MRPL47, MRPS6, MSL3, MT1X, MT2A, MTCL2, MTMR11, MTRF1L, MUC13, MVP, MX1, MX2, MYB, MYD88, MYH3, MYL12A, MYO1B, N4BP1, N4BP2L2, NAA20, NAA38, NAMPT, NANS, NAPA, NAPB, NAT8, NBN, NCALD, NCKAP1L, NCR3LG1, NDUFA9, NDUFB1, NDUFB5, NDUFB8, NECAP2, NEK7, NENF, NFKBIA, NFKBIZ, NHERF4, NKX3-1, NLRC5, NME3, NMI, NMNAT2, NMT1, NPM1, NPRL2, NRCAM, NRDC, NRDE2, NRG2, NRP1, NSUN4, NT5C3A, NT5C3B, NT5DC2, NUB1, NUCB1, NUDCD1, NUGGC, NUP37, OAS1, OAS2, OAS3, OASL, OCIAD1, ODC1, OGFR, OPTN, OS9, OTUD4, PABIR3, PALB2, PALS2, PARD3, PARK7, PARP10, PARP12, PARP14, PARP3, PARP4, PARP8, PARP9, PATL1, PAX5, PAXIP1, PCBP4, PCDH17, PCDHAC2, PCGF5, PCTP, PDCD5, PDE8B, PDIA4, PDXK, PEX5L, PFN2, PGK1, PGM5, PHAF1, PHF11, PI4K2B, PIGX, PIK3AP1, PKDCC, PKN1, PLA1A, PLA2G15, PLAAT4, PLAC8, PLD3, PLEKHA4, PLEKHA7, PLEKHG7, PLSCR1, PLXNC1, PMAIP1, PML, PNPT1, POMZP3, POR, POU3F2, PPA1, PPCDC, PPIH, PPM1K, PPP1CA, PPP2R2A, PPP6R2, PRAF2, PRC1, PRKCA, PRKCZ, PRKD2, PRMT7, PROS1, PROX1, PRPH, PRPSAP2, PRR15, PRRG1, PRRG2, PRRG4, PRSS23, PRUNE1, PSD3, PSMA2, PSMA3, PSMA4, PSMA5, PSMA6, PSMB10, PSMB8, PSMB9, PSMC3IP, PSMD13, PSMD2, PSME1, PSME2, PTPRE, PTPRF, PTPRN, PWWP3A, PXK, PXN, PYM1, QKI, QSOX1, RAB11FIP4, RAB19, RAB1A, RAB8B, RABGAP1L, RABL2B, RAD54L, RAD9A, RAPGEF5, RASA4, RASA4B, RASGRP3, RASSF6, RBBP6, RBCK1, RBFOX1, RBFOX2, RBM11, RBM42, RBM43, RBM7, RBMX, RCN1, RDX, REEP1, REPS2, RET, REXO2, RFLNB, RFX5, RGS4, RIGI, RIPK1, RIPOR2, RMI2, RNASEL, RND3, RNF130, RNF182, RNF19B, RNF213, RNF43, RORB, RPL14, RPL21, RPL22, RPL30, RPL41, RPL9, RPLP0, RPS11, RPS3A, RPS6KC1, RPS9, RPSA, RRAGD, RSAD2, RSL24D1, RTCB, RTP4, RUBCN, RUFY4, RUSC1, S100A6, SACK1B, SAMD4A, SAMD9, SAMD9L, SAMHD1, SAT1, SBF1, SCARB2, SCIN, SCLT1, SCML4, SCN9A, SDHA, SEC16B, SEC24D, SEC62, SECTM1, SELL, SEMA3A, SEMA6D, SEPTIN5, SEPTIN9, SERPINB9, SERTM2, SETX, SFXN5, SGCD, SH3D19, SHFL, SHISA5, SHISA7, SHOX2, SIDT1, SIX1, SLC12A7, SLC18B1, SLC25A14, SLC25A28, SLC2A12, SLC37A1, SLC37A4, SLC3A2, SLC4A10, SLC50A1, SLC5A6, SLC7A11, SLC8A1, SLCO5A1, SLFN5, SMARCA5, SMARCE1, SMG7, SMIM14, SMIM20, SMNDC1, SNRNP70, SNRPN, SNX1, SNX15, SNX7, SOCS1, SORBS2, SORL1, SOS1, SP100, SP110, SP140L, SPATS2L, SPINK1, SPSB1, SPTAN1, SRPK1, STARD4, STARD5, STAT1, STAT2, STAT3, STK24, STMN1, STX17, SURF4, SYNGR2, SYNPO2, TAF1A, TAFA5, TAGLN3, TALDO1, TANK, TAP1, TAP2, TAPBP, TAPBPL, TARDBP, TBC1D1, TBL1XR1, TDRD7, TENT5A, TFCP2L1, TGFBR3, THSD7A, TIA1, TICAM1, TIMM8B, TLK2, TLR3, TM9SF1, TMEM106C, TMEM117, TMEM140, TMEM208, TMEM209, TMEM229B, TMEM236, TMEM250, TMEM259, TMEM62, TMEM9, TMOD1, TMSB10, TNFRSF11A, TNFRSF12A, TNFRSF14, TNFSF10, TNFSF13B, TOB1, TOM1L1, TP53BP1, TPM1, TPRN, TPT1, TRAFD1, TRANK1, TRAPPC2, TRAPPC3, TREX1, TRIM14, TRIM21, TRIM22, TRIM25, TRIM26, TRIM34, TRIM38, TRIM5, TRIM56, TRIM68, TRIM69, TRIP12, TRIQK, TRPM7, TSPYL2, TTC38, TTYH3, TUBA1B, TUFM, TXNRD1, TYMP, UBA3, UBA52, UBA6, UBA7, UBAP2L, UBE2D2, UBE2I, UBE2L6, UBE2QL1, UBE2T, UBL5, UBR2, UHMK1, UNC93B1, UNK, USF1, USP15, USP18, USP22, USP25, UTRN, UVRAG, VAMP5, VAPB, VAT1, VCF2, VDAC2, VPS13C, VPS26A, WAC, WARS1, WBP4, WDR5, WDR90, WHAMM, XAF1, XIAP, XPO7, XRN1, YBEY, YEATS2, ZBTB33, ZBTB42, ZC3HAV1, ZCCHC2, ZFYVE26, ZMYND11, ZNF107, ZNF180, ZNF559-ZNF177, ZNF616, ZNF618, ZNF620, ZNF804A, ZNFX1

Column: 41467_2020_16327_MOESM9_ESM.xlsx-Sheet1-Unnamed_11
Caption: ~47,000 splicing variants, with IFNα-induced 343 differentially expressed transcripts (DETs) at 2 h, and 1**6**  Supplementary Data 6
Genes (940): ABCB1, ABCC6, ABI2, ABTB2, ACADVL, ACE2, ACO1, ACP2, ACTB, ADAMTS6, ADAR, ADCY8, ADGRG1, ADPRS, AFF1, AGO2, AGRN, AGT, AHSA1, AIDA, AK2, AKAP7, AKR1C3, AMDHD2, AMPD2, ANGPTL6, ANK2, ANKFY1, ANKH, ANKHD1, ANKIB1, ANXA2R, ANXA6, AP3B1, AP3M2, AP3S2, APEX1, APLP2, APOBEC3B, APOBEC3C, APOBEC3D, APOBEC3F, APOBEC3G, APOL1, APOL2, APOL3, APOL6, APTX, AREL1, ARHGAP27, ARHGAP31, ARHGDIA, ARID4B, ARL10, ARL17A, ARLN, ARMCX1, ARPC4-TTLL3, ARSJ, ASAP3, ASB1, ASCC3, ATAT1, ATF3, ATG9A, ATP10D, ATP13A3, ATP5F1C, ATP5F1E, ATP5MF, ATP5PB, ATP6V0A1, ATPSCKMT, AUP1, AZI2, B2M, B3GALT1, BATF2, BAZ1A, BBX, BCAP31, BCL2L13, BCO1, BIRC2, BIRC3, BLTP3A, BLZF1, BMPR2, BRI3BP, BST2, BTC, BTF3L4, BTN2A1, BTN3A1, BTN3A2, BTN3A3, BUB1B, C10orf105, C1GALT1C1, C2, C22orf42, C2CD4A, C4A, C4B, C4orf33, C5orf15, C6orf62, CA11, CALM3, CAMKV, CAPN1, CARD10, CARD8, CARMIL1, CASK, CASP4, CASP7, CASP8, CASP9, CAST, CAV2, CCDC125, CCDC183, CCDC24, CCDC69, CCDC9, CD164, CD274, CD2AP, CD44, CD46, CD47, CD68, CD74, CDCP1, CDH1, CDH23, CDH6, CDK10, CDK17, CDKL5, CEACAM1, CEBPD, CEP41, CEP78, CERK, CES2, CFB, CFL1, CFLAR, CHCHD3, CHCHD7, CHMP5, CHORDC1, CHRAC1, CHST11, CIRBP, CITED2, CLCN6, CLDN23, CLIC5, CLIP1, CLIP3, CLN8, CLNS1A, CLTRN, CMC1, CMPK2, CMTM4, CMTR1, CNNM3, CNOT10, CNP, CNPY2, COA8, COG2, COPE, COPS2, CRACDL, CROT, CSF1, CTH, CTNNBL1, CTRL, CTSO, CTSS, CUL4B, CX3CL1, CXCL1, CXCL10, CXCL11, CXCL16, CXCL2, CXCL3, CXCL6, CXCL8, CXorf38, CYFIP2, CYP2J2, CYREN, DAB2IP, DCLRE1C, DDO, DDX11, DDX19A, DDX39B, DDX60, DDX60L, DECR1, DENND3, DEPTOR, DGKG, DGLUCY, DHX30, DHX36, DHX58, DIDO1, DKK3, DLG1, DLG2, DLL1, DMC1, DNAJA1, DNAJC11, DNPEP, DOCK4, DPY19L2, DPYD, DRAM1, DRAP1, DTX3L, DYNC1H1, DYNLT1, ECE1, ECPAS, EEF1G, EGLN2, EHD4, EIF2A, EIF2AK2, EIF4A1, EIF4G2, EIF6, ELF1, ELF3, ELK4, ELOVL3, EMC4, EMC7, ENDOD1, ENO2, ENTPD6, EPN2, EPS15L1, EPSTI1, ERAP1, ERAP2, ERH, ERLIN2, ERVK3-1, ESD, ETFRF1, ETS2, ETV6, ETV7, EWSR1, EXOC3L1, EXOSC9, EYA3, FAM107B, FAM110C, FAM111A, FAM168B, FAM181B, FAM193A, FAM221A, FAM234A, FAM3B, FARP1, FAS, FBL, FBXO6, FGB, FGG, FITM2, FKBP1A, FMR1, FNDC3A, FRAS1, FUBP1, FUS, FYTTD1, GABRB3, GALM, GANAB, GART, GBP1, GBP2, GBP3, GBP4, GCA, GCNT2, GCNT4, GET1, GGCT, GGPS1, GIMAP2, GLIPR2, GLRX, GLS, GMPR, GNAI2, GNAS, GNB4, GNG4, GNG5, GPBP1, GPD2, GPHRB, GPM6A, GPR180, GPR37, GPS1, GPS2, GRAMD1C, GRAMD2B, GRIK3, GRINA, GSDMD, GSTO1, GTF2B, GTPBP1, GUSB, HAGH, HARS2, HDAC1, HDAC10, HDLBP, HDX, HEG1, HELZ2, HERC5, HERC6, HERPUD1, HEXA, HEXD, HID1, HIRA, HIVEP1, HLA-A, HLA-B, HLA-C, HLA-E, HLA-F, HMGCLL1, HMGCS1, HNF4G, HNRNPA1, HNRNPLL, HPSE, HSH2D, HSP90B1, HSPA5, HSPD1, HTATIP2, HYAL3, IAPP, ID1, ID3, ID4, IFI16, IFI27, IFI30, IFI35, IFI44L, IFI6, IFIH1, IFIT1, IFIT2, IFIT3, IFIT5, IFITM1, IFITM2, IFITM3, IFNAR2, IGDCC4, IGSF9, IKBIP, IL15, IL16, IL18BP, IL22RA1, IL7, IMPA1, INIP, INPP1, INPP4B, INSYN1, IPO4, IRF1, IRF2, IRF3, IRF7, IRF8, IRF9, ISCU, ISG15, ISG20, ITGA1, ITGA3, ITGB1BP1, JADE2, JAG1, JAK2, KARS1, KCNA1, KCNA3, KCNC2, KCNT2, KDM6A, KIAA0040, KIAA1217, KIF6, KLF13, KLF16, KLHDC7B, KLHL22, KPNB1, KRR1, KRT18, KRT27, KRT8, LAMP3, LAMTOR5, LAP3, LAPTM4A, LAPTM4B, LARP1B, LDLR, LGALS3BP, LGALS8, LGMN, LHFPL6, LIMA1, LIPA, LMF1, LMO2, LMO4, LNPEP, LONRF2, LRATD1, LRATD2, LRCH2, LRP10, LRRC49, LRRTM2, LRSAM1, LSR, LY6E, LYN, LYPD5, LYSMD2, MAF, MAGT1, MAK, MAML2, MANF, MAP2, MAP2K6, MAP3K3, MAP6, MAPK1, MAPKAP1, MASTL, MAT2B, MATCAP2, MAX, MBD3, MCFD2, MCL1, MDK, ME2, MEF2A, MEST, MET, METTL17, MIA2, MLKL, MLLT10, MLLT6, MMAA, MNMIP1, MOB3C, MOV10, MPDU1, MPRIP, MRPL17, MRPL47, MRPS6, MSL3, MT1X, MT2A, MTCL2, MTMR11, MTRF1L, MUC13, MVP, MX1, MX2, MYB, MYD88, MYH3, MYL12A, MYO1B, N4BP1, N4BP2L2, NAA20, NAA38, NAMPT, NANS, NAPA, NAPB, NAT8, NBN, NBPF9, NCALD, NCKAP1L, NCR3LG1, NDUFA9, NDUFB1, NDUFB5, NDUFB8, NECAP2, NEK7, NENF, NFKBIA, NFKBIZ, NHERF4, NKX3-1, NLRC5, NME3, NMI, NMNAT2, NMT1, NPM1, NPRL2, NRCAM, NRDC, NRDE2, NRG2, NRP1, NSUN4, NT5C3A, NT5C3B, NT5DC2, NUB1, NUCB1, NUDCD1, NUGGC, NUP37, OAS1, OAS2, OAS3, OASL, OCIAD1, ODC1, OGFR, OPTN, OS9, OTUD4, PABIR3, PALB2, PARD3, PARK7, PARP10, PARP12, PARP14, PARP3, PARP4, PARP8, PARP9, PATL1, PAX5, PAXIP1, PCBP4, PCDH17, PCDHAC2, PCGF5, PCTP, PDCD5, PDE8B, PDIA4, PDXK, PEX5L, PFN2, PGK1, PGM5, PHAF1, PHF11, PI4K2B, PIGX, PIK3AP1, PKDCC, PKN1, PLA1A, PLA2G15, PLAAT4, PLAC8, PLD3, PLEKHA4, PLEKHA7, PLEKHG7, PLSCR1, PLXNC1, PMAIP1, PML, PNPT1, POMZP3, POR, POU3F2, PPA1, PPCDC, PPIH, PPM1K, PPP1CA, PPP2R2A, PPP6R2, PRAF2, PRC1, PRKCA, PRKCZ, PRKD2, PRMT7, PROS1, PROX1, PRPH, PRPSAP2, PRR15, PRRG1, PRRG2, PRRG4, PRSS23, PRUNE1, PSD3, PSMA2, PSMA3, PSMA4, PSMA5, PSMA6, PSMB10, PSMB8, PSMB9, PSMC3IP, PSMD13, PSMD2, PSME1, PSME2, PTPRE, PTPRF, PTPRN, PXK, PXN, PYM1, QKI, QSOX1, RAB11FIP4, RAB19, RAB1A, RAB8B, RABGAP1L, RABL2B, RAD54L, RAD9A, RAPGEF5, RASA4, RASA4B, RASGRP3, RASSF6, RBBP6, RBCK1, RBFOX1, RBFOX2, RBM11, RBM42, RBM43, RBM7, RBMX, RCN1, RDX, REEP1, REPS2, RET, REXO2, RFLNB, RFX5, RGS4, RIGI, RIPK1, RIPOR2, RMI2, RNASEL, RND3, RNF130, RNF182, RNF19B, RNF213, RNF43, RORB, RPL14, RPL21, RPL22, RPL30, RPL41, RPL9, RPLP0, RPS11, RPS3A, RPS6KC1, RPS9, RPSA, RRAGD, RSAD2, RSL24D1, RTCB, RTP4, RUBCN, RUFY4, RUSC1, S100A6, SACK1B, SAMD4A, SAMD9, SAMD9L, SAMHD1, SAT1, SBF1, SCARB2, SCIN, SCLT1, SCML4, SCN9A, SDHA, SEC16B, SEC24D, SEC62, SECTM1, SELL, SEMA3A, SEMA6D, SERPINB9, SERTM2, SETX, SFXN5, SGCD, SH3D19, SHFL, SHISA5, SHISA7, SHOX2, SIDT1, SIX1, SLC12A7, SLC18B1, SLC25A14, SLC25A28, SLC2A12, SLC37A1, SLC37A4, SLC3A2, SLC4A10, SLC50A1, SLC5A6, SLC7A11, SLC8A1, SLCO5A1, SLFN5, SMARCA5, SMARCE1, SMG7, SMIM14, SMIM20, SMNDC1, SNRNP70, SNRPN, SNURF, SNX1, SNX15, SNX7, SOCS1, SORBS2, SORL1, SOS1, SP100, SP110, SP140L, SPATS2L, SPINK1, SPSB1, SPTAN1, SRPK1, STARD4, STARD5, STAT1, STAT2, STAT3, STK24, STMN1, STX17, SURF4, SYNGR2, SYNPO2, TAF15, TAF1A, TAFA5, TAGLN3, TALDO1, TANK, TAP1, TAP2, TAPBP, TAPBPL, TARDBP, TBC1D1, TBL1XR1, TDRD7, TENT5A, TFCP2L1, TGFBR3, THSD7A, TIA1, TICAM1, TIMM8B, TLK2, TLR3, TM9SF1, TMEM106C, TMEM117, TMEM140, TMEM208, TMEM209, TMEM229B, TMEM236, TMEM250, TMEM259, TMEM62, TMEM9, TMOD1, TMSB10, TNFRSF11A, TNFRSF12A, TNFRSF14, TNFSF10, TNFSF13B, TOB1, TOM1L1, TP53BP1, TPM1, TPRN, TPT1, TRAFD1, TRANK1, TRAPPC2, TRAPPC3, TREX1, TRIM14, TRIM21, TRIM22, TRIM25, TRIM26, TRIM34, TRIM38, TRIM5, TRIM56, TRIM68, TRIM69, TRIP12, TRIQK, TRPM7, TSPYL2, TTC38, TTYH3, TUBA1B, TUFM, TXNRD1, TYMP, UBA3, UBA52, UBA6, UBA7, UBAP2L, UBE2D2, UBE2I, UBE2L6, UBE2QL1, UBE2T, UBL5, UBR2, UHMK1, UNC93B1, UNK, USF1, USP15, USP18, USP22, USP25, UTRN, UVRAG, VAMP5, VAPB, VAT1, VCF2, VDAC2, VPS13C, VPS26A, WAC, WARS1, WBP4, WDR5, WDR90, WHAMM, XAF1, XIAP, XPO7, XRN1, YBEY, YEATS2, ZBTB33, ZBTB42, ZC3HAV1, ZCCHC2, ZFYVE26, ZMYND11, ZNF107, ZNF177, ZNF180, ZNF616, ZNF618, ZNF620, ZNF804A, ZNFX1

Column: 41467_2020_16327_MOESM9_ESM.xlsx-Sheet1-Unnamed_19
Caption: ~47,000 splicing variants, with IFNα-induced 343 differentially expressed transcripts (DETs) at 2 h, and 1**6**  Supplementary Data 6
Genes (1011): ABAT, ABI2, ACE2, ACO1, ACP2, ACP5, ACTR1A, ACTRT2, ADAM15, ADAR, ADGRB2, AFDN, AFF1, AGBL2, AGBL5, AGR2, AGRN, AHCY, AIDA, AKAP7, AKAP9, AKT1, ALDH3A2, ALDH7A1, ALDOA, ALKBH2, ALS2, AMBRA1, ANGPTL6, ANK2, ANKFY1, ANKIB1, ANKRD28, ANKS1B, ANP32E, ANXA2, ANXA6, AP2A2, AP2M1, AP3B1, AP4B1, APEX1, APMAP, APOBEC3B, APOBEC3D, APOBEC3F, APOBEC3G, APOF, APOL1, APOL2, APOL6, ARB2A, ARHGAP21, ARID1A, ARID2, ARID3A, ARID4B, ARL10, ARL14, ARLN, ARMCX1, ARPP19, ARRB2, ASB1, ASIC1, ASPM, ASXL3, ATAD2, ATF3, ATF4, ATF5, ATP2C2, ATP5F1E, ATP5MC2, ATP5PB, ATP5PF, ATP6V0A1, ATP6V1C1, ATPSCKMT, AURKA, AZI2, B2M, B3GNT5, BACE2, BATF2, BAX, BAZ1A, BCAP31, BCAR1, BCO1, BECN1, BIRC2, BIRC3, BIRC5, BLTP2, BLTP3A, BLZF1, BMAL1, BRD2, BRF2, BRI3BP, BST2, BTC, BTF3, BTN2A1, BTN3A1, BTN3A2, BTN3A3, BUD13, C2, C2CD4A, C2orf76, C4orf33, C6orf62, CACNA2D1, CACNA2D2, CALM2, CALR, CAP1, CAPN1, CARF, CARS1, CASP4, CASP7, CASP8, CAST, CBS, CBX5, CCAR1, CCDC167, CCDC18, CCNA2, CCNB1, CCNB2, CCNY, CCT2, CD274, CD2AP, CD2BP2, CD44, CD68, CD74, CDC20, CDC42BPG, CDCA3, CDHR5, CDKN1C, CDKN3, CDS2, CEACAM1, CELF3, CENPF, CENPM, CENPX, CEP20, CEP55, CEP78, CERK, CFB, CHAC1, CHD6, CHMP3, CHMP5, CHRNB1, CIBAR2, CKAP5, CLDN15, CLIC5, CLK3, CLN8, CLSTN2, CLTRN, CLU, CMC1, CMPK2, CMTM4, CMTR1, CNP, CNTN1, COL24A1, COPS2, COPS3, COQ2, COX7C, CPE, CPEB2, CPT1B, CRYBG1, CSF1, CTH, CTNND1, CTSO, CTSS, CUTA, CX3CL1, CXCL1, CXCL10, CXCL11, CXCL16, CXCL2, CXCL3, CXCL6, CXCL8, CXorf38, CYFIP2, CYP2J2, CYREN, CYSLTR2, DAB2IP, DAD1, DARS2, DBF4, DCAF11, DCLRE1C, DDC, DDIT3, DDX11, DDX5, DDX56, DDX60, DDX60L, DEF8, DENND2B, DENND2D, DENND4C, DENND5A, DEPDC1, DFFA, DGKG, DGLUCY, DHFR, DHX58, DIAPH1, DKC1, DLGAP5, DLST, DMBT1, DMTN, DNAJA1, DNAJC6, DNASE1L1, DNPEP, DPYSL5, DRAM1, DROSHA, DSN1, DSTN, DTX3L, DUSP16, ECEL1, EEF1A1, EEF1B2, EEF1G, EFNA4, EHD4, EIF2AK2, EIF2D, EIF3F, EIF3L, EIF4B, EIF4EBP2, EIF4G2, EIF4H, ELF1, ELF3, ELK4, ELMOD2, ELOF1, ELP3, ELP6, EMP2, ENOX2, ENTPD6, EPSTI1, ERAP1, ERAP2, ERBB3, ERGIC3, ERVK3-1, ESRP2, ETS2, ETV6, ETV7, EXOG, EXOSC2, EXOSC9, FAABTP, FAM111A, FAM168B, FAM20B, FAM3B, FARP1, FBL, FBXO6, FGB, FIBP, FITM2, FKBP11, FKBP5, FLVCR1, FMNL3, FMR1, FNBP1, FNDC3A, FOXRED1, FRAS1, FTH1, FXYD3, GANAB, GAPDH, GBP1, GBP3, GBP4, GC, GCA, GCNT2, GCNT4, GCSH, GGA3, GHR, GIMAP2, GLB1L2, GLOD4, GLS, GMPR, GMPR2, GNAS, GNB4, GNG4, GNL3, GNPAT, GOLGA7, GOLT1B, GPANK1, GPATCH2L, GPR137, GPR180, GRAMD1C, GRINA, GRN, GSDMD, GSTM2, GTF2B, GTPBP1, GUCD1, H1-0, H2AJ, H2AZ2, HABP2, HAGH, HDAC1, HDAC5, HDX, HEG1, HELZ, HELZ2, HERC5, HERC6, HERPUD1, HEXB, HFE, HINT1, HIPK2, HIRA, HLA-A, HLA-B, HLA-C, HLA-E, HLA-F, HMGB3, HP1BP3, HPGD, HSH2D, HSP90B1, HSPA5, HTRA2, HYOU1, ICMT, ID4, IDH3B, IDS, IFI16, IFI27, IFI30, IFI35, IFI44L, IFI6, IFIH1, IFIT1, IFIT2, IFIT3, IFIT5, IFITM1, IFITM2, IFITM3, IGDCC4, IGF2, IGSF9, IL15, IL16, IL18R1, IL1RAP, IL22RA1, IL7, ILK, IMMP1L, IMPDH1, INHBE, INO80, INPP1, INPP4B, INTS14, INTS8, INVS, IQCB1, IQCK, IRAK1, IRAK2, IRF1, IRF2, IRF7, IRF9, ISG15, ISG20, ISOC2, ITFG1, ITGA3, ITGAE, JADE2, JKAMP, KANSL3, KAT6A, KCNC2, KCNQ2, KCNT2, KDM2B, KIAA0040, KIAA0513, KIF14, KIF15, KIF20A, KIF23, KIF4A, KIF5C, KIF6, KLF13, KLHL24, KRIT1, L1CAM, LAMP3, LAP3, LCN10, LDAF1, LGALS3BP, LGALS8, LIG3, LIMA1, LIMCH1, LIPA, LIPC, LMNB1, LMTK1, LNPEP, LNPK, LONRF2, LRATD2, LRCH2, LRP10, LRP4, LRRC49, LRRC75A, LRRD1, LRRTM2, LSM6, LTAP1, LY6E, LYN, LYPD5, LYRM7, LYSMD2, LZTR1, MAD2L1, MAGEA2B, MAGED2, MAGOHB, MAML2, MAN1B1, MAP2K4, MAP2K6, MAP3K15, MAP3K20, MAPK1, MARCHF6, MARK3, MASTL, MATN2, MAX, MCF2L2, MDK, MDM2, MED20, MEST, METAP2, METTL21A, MGAM2, MIER1, MLKL, MMRN1, MOCOS, MON1A, MOV10, MPV17, MR1, MRFAP1L2, MRNIP, MRPL13, MRPL34, MRPL42, MRPS18B, MT1E, MT1X, MT2A, MTFR1L, MTO1, MUC13, MUS81, MVP, MX1, MX2, MYBPC2, MYD88, MYL12A, MYL6, MYO16, MYO6, N4BP1, NAMPT, NANS, NAP1L1, NAPA, NAPG, NAT8, NBN, NCAPD2, NCS1, NCSTN, NDUFA8, NDUFA9, NDUFS1, NDUFV1, NECAP2, NEDD4L, NEK2, NENF, NFKB2, NFKBIA, NFKBIZ, NHERF4, NKAIN2, NKRF, NKX3-1, NLGN4Y, NLRC5, NME1, NMI, NOL7, NOP2, NOTUM, NPHP1, NPHP3, NPIPA1, NPIPB5, NPNT, NPRL2, NR1H2, NRG2, NRIP1, NRP1, NSA2, NT5C3A, NT5DC2, NUB1, NUBPL, NUDT3, NUF2, NUP85, OAS1, OAS2, OAS3, OASL, OAZ1, OGFR, OLFM1, OPTN, ORC4, OSBP2, OSBPL9, OTUD3, OTUD4, P2RX4, P4HA2, PABIR3, PADI2, PAM, PAQR3, PARK7, PARP10, PARP12, PARP14, PARP4, PARP8, PARP9, PCDH17, PCDHAC2, PCGF5, PCNT, PCYOX1, PDE4DIP, PDIA4, PES1, PFDN6, PFKFB4, PGD, PGGHG, PHF11, PHF23, PHF6, PHLDB1, PHYH, PIK3AP1, PIK3R3, PKM, PLA1A, PLA2G12A, PLA2G15, PLAAT4, PLAGL1, PLCXD1, PLEKHA4, PLEKHG7, PLIN2, PLK1, PLPP3, PLPP5, PLSCR1, PML, PNPT1, POLB, POMGNT2, POMT1, PPDPF, PPIA, PPIB, PPIC, PPM1K, PPP1R1A, PPP1R7, PPP2R1B, PPP2R2C, PPP3CA, PRC1, PREPL, PRIMPOL, PRKAR2A, PRKCA, PRKCE, PRKD2, PRKDC, PRMT1, PROCR, PRPH, PRR11, PRR15, PRRG4, PSMA3, PSMA6, PSMB10, PSMB4, PSMB8, PSMB9, PSME1, PSME2, PSME4, PSRC1, PTGS2, PTMA, PTPA, PTPMT1, PTPN2, PTPN6, PTPRM, PTPRT, PWP1, PXK, PXMP4, QKI, RAB11FIP4, RAB15, RAB26, RAB3B, RAB3IP, RAB40B, RABGAP1L, RABL2A, RABL2B, RAPGEF4, RASGRP3, RASSF6, RBBP4, RBCK1, RBFOX1, RBM10, RBM11, RBM12, RBM43, RBM7, RCHY1, RCN1, REEP1, RFLNB, RFNG, RFX5, RGS22, RGS4, RHBDD3, RICTOR, RIGI, RIPK1, RMDN3, RMI2, RNASEL, RND3, RNF10, RNF130, RNF213, RNF31, RNF4, RNF40, RNF43, RPL10, RPL13, RPL13A, RPL14, RPL15, RPL17, RPL19, RPL21, RPL22, RPL23, RPL3, RPL30, RPL31, RPL4, RPL41, RPL5, RPL6, RPL9, RPLP0, RPLP2, RPN1, RPS10, RPS11, RPS12, RPS15A, RPS2, RPS23, RPS25, RPS27A, RPS3, RPS3A, RPS6, RPS7, RPSA, RRM1, RSAD2, RSL24D1, RTP4, RUFY4, RUMY1, RUMY2, RUMY4, S100A6, SACK1D, SAMD9, SAMD9L, SAMHD1, SAPCD2, SAT1, SCAPER, SCFD1, SCG3, SCG5, SDCBP, SEC13, SEC16B, SEC61A2, SEC62, SECTM1, SELENON, SEMA6D, SERBP1, SERPINB9, SESTD1, SETX, SFXN1, SGCD, SH3BGRL, SHFL, SHISA5, SHOX2, SIDT1, SIDT2, SIGIRR, SIX1, SKA2, SKIC2, SLC12A7, SLC16A10, SLC25A28, SLC25A3, SLC25A6, SLC26A4, SLC30A1, SLC35D4, SLC35E2B, SLC39A13, SLC43A1, SLC44A3, SLC50A1, SLC7A11, SLC8A1, SLFN5, SMC4, SMG7, SMPD4, SNAPIN, SNCA, SNRPA1, SNRPB2, SNRPD3, SNRPG, SNX5, SOCS1, SON, SORL1, SORT1, SOS1, SP100, SP110, SPAG16, SPATA7, SPATS2L, SPG11, SPIN3, SPINK1, SPOCK2, SPSB1, SPSB3, SSBP1, SSR1, ST14, STARD4, STARD5, STAT1, STAT2, STAT4, STMN2, STRIP1, STX17, STX4, SUPT20H, SYNE1, SYNGAP1, SYNPO2, TAP1, TAP2, TAPBP, TAPBPL, TAPT1, TARS1, TBC1D14, TBC1D24, TBCD, TDG, TDRD7, TENT5A, TEX264, TFRC, TICAM1, TK1, TLE4, TLL2, TLR3, TM7SF2, TMBIM6, TMED10, TMEM106C, TMEM140, TMEM143, TMEM184A, TMEM208, TMEM229B, TMEM236, TMEM259, TMEM26, TMEM59, TMEM62, TMSB15A, TMSB15B, TMUB1, TNFAIP3, TNFRSF14, TNFSF10, TNRC6B, TOM1, TOMM20, TOP2A, TOX4, TPT1, TPX2, TRAFD1, TRANK1, TRAPPC6B, TREX1, TRIM14, TRIM21, TRIM22, TRIM25, TRIM26, TRIM34, TRIM38, TRIM5, TRIM56, TRIM69, TRIP12, TRIQK, TSFM, TSPAN31, TSPAN4, TTC3, TTC5, TUBB1, TUBB3, TUT1, TXNDC11, TYMP, U2AF1, UBA6, UBA7, UBE2C, UBE2E3, UBE2L6, UBE2T, UBR2, UBXN7, UCHL5, UCK2, UGDH, ULBP1, ULK2, UNC93B1, USP15, USP18, USP21, USP22, USP24, USP25, UTRN, VAMP5, VAPB, VAT1, VCAN, VEGFD, VOPP1, VPS54, VPS8, VRK3, WDR54, WHAMM, WNT5B, WSB1, XAF1, XPO6, XPOT, XRN1, YEATS2, ZC3H12A, ZC3HAV1, ZCCHC2, ZCWPW1, ZFAND6, ZFTA, ZFYVE1, ZFYVE26, ZMIZ2, ZNF107, ZNF267, ZNF273, ZNF320, ZNF33A, ZNF35, ZNF41, ZNF544, ZNF606, ZNF639, ZNF644, ZNFX1, ZNG1B, ZNG1C, ZNG1F, ZSCAN21
